Paper: PMC8740685
Gene lists read by software from the paper's tables and supplementary files (Rummagene). Names were converted to human gene symbols, whatever the organism studied; row order is not kept.

Column: pnas.2111392119.sd08.txt--Name
Genes (307): ELF5 CEBPG KLF3 E2F2 TEF GATAD1 TP73 ST18 PBX3 BCL11A FEV RREB1 CEBPE PROX1 CIC TET1 GABPB1 MYT1L HIF1A JDP2 PTF1A TFAP2E PBX4 ZEB1 IRF1 SPDEF IRF3 PRDM5 CXXC5 TBX6 BCL6B MEIS2 PBX1 NFKB2 FLI1 DEAF1 TFAP2C MITF SP6 ZBTB34 TBX21 DBP FOXO6 TWIST1 SPIB ZFHX2 EGR3 NFKBIE STAT5B TBR1 KLF15 PHF6 KLF5 SP3 SP8 CNBP ID4 ELK3 HIF3A MLX LHX1 CASP4 CXXC4 SHOX ALX4 JUNB TP63 DNMT3B DMRT1 MN1 MEF2B HOXD10 ATRX TBX19 NKX2-3 TBX2 AKNA AHR RFX4 DMRT2 SSRP1 ETV3 HSF1 TBX20 BCL11B DLX5 RB1 MEF2C REST CREB3 ZNF644 FBXL19 STAT6 ZBTB9 ALX3 JUN PLAG1 IRF7 ZIC4 BATF PATZ1 TGIF1 ACOT7 E2F1 ZNF423 SP140 TTK NFIB IRF4 THAP11 NEUROD1 PAX2 NDUFB6 NFKBIZ SP9 IRF6 LYL1 SCRT1 EGR2 FIGLA NFIC FOXO3 EGR1 KMT2A SP7 MSC RELB ZIC2 CREBZF NFIA SP4 HOXA7 GSC L3MBTL1 MEIS1 PROX2 MSGN1 MYF5 SOX9 REL ATF1 DNMT3A LEF1 GATA3 TFE3 PROP1 GLI3 ZFHX3 E2F3 ZBTB6 PRDM16 GATA1 FOXO4 TBX18 TBX3 NR1D1 BCL3 SOX4 GLI2 ZBTB43 MAFA DNMT3L HES5 NPAS2 NFKB1 GFI1 TFDP1 ZFHX4 CREB1 NKX6-3 NFIX SP1 PLAGL1 NKX6-2 MYNN AEBP2 HOXA11 GABPA MYT1 RFX6 HAND2 ZBTB45 SNAI3 ARX HESX1 MBD1 ARNT NFE2 TBX4 NKX2-5 HOXA9 TBX1 MDFIC SPI1 ZNF687 MYC PAX5 ATF5 NR1D2 NKX6-1 ZEB2 MEF2A ZBTB8A DLX3 CRX ZNF148 FOXS1 FERD3L IRF2 GREM1 CREM ISL1 OPN1SW TFAP4 GTF3A KLF2 ID3 OTX2 OTX1 RBL2 PLAGL2 SOX2 BNC1 ELK1 EHF RELA IRF8 STAT1 TCF7L2 GATA2 VSX1 GATA6 GATA5 GLIS2 SIM2 SIX1 ZBTB7A JUND XBP1 NFKBID FOSL2 ZNF750 FOSL1 PRDM1 HES1 CEBPD ZIC1 KLF1 RAI1 FOS ID1 ZBTB47 RBPJ CHCHD2 HOXA10 LMX1A SRF SIX2 ISL2 PITX2 STAT4 DLX2 RBL1 ZIC5 ZBTB2 TFEB NKX3-1 ERG SPIC HMGA2 HBP1 ATF6 IRF5 TRPS1 FOXO1 KLF4 TFCP2 TBX22 ZBTB38 RERE MEF2D FOXJ1 FOSB ZBTB41 MAX ETS2 CEBPB ZNF516 NFAT5 STAT3 HOXC10 NFKBIA GATA4 PAX6 ATOH8 ETV1 SIX4 ZBTB1 PAX4 PITX1 CEBPA BHLHA9 FOXP1 HLF TCF7L1 GZF1 BCL6
